Paper: PMC3320339
Source: Rummagene, which extracts columns of genes from supplementary tables. Genes are given as human symbols even where the study used another organism, and not in the table's order.

Column: 04-1076.nxml--Gene
Caption: The results corroborated the microarray data, thereby verifying the accuracy of the statistical analysis (**Table 2**)  Comparison of gene expression changes between microarray and qRT-PCR in A172 cells infected with West Nile virus*ARHIATP5JCEB1DNAJB1DUSP1EGR1EIF4G2FLJ13855FOSL1IFITM1LTA4HRPL5RPL7ARPLP0TFPI2
Genes (14): RPLP0 EGR1 HERC5 DNAJB1 DUSP1 LTA4H TFPI2 ATP5PF IFITM1 FOSL1 DIRAS3 EIF4G2 RPL5 RPL7A
